Paper: PMC6430814
Gene lists read by software from the paper's tables and supplementary files (Rummagene). Names were converted to human gene symbols, whatever the organism studied; row order is not kept.

Column: 41467_2019_9292_MOESM6_ESM.xlsx-Figure_2c-HepG2
Caption: range (IQR). The discrete points are the outliers. (Source data are provided as a **Source Data**)  Source Data
Genes (147): HNRNPL, DGCR8, PCBP1, RBM5, HNRNPM, SRSF7, CSTF2, DDX51, BCCIP, DDX59, SAFB2, GRSF1, CPEB4, SUPV3L1, SRSF5, PRPF4, HNRNPUL1, HNRNPU, HNRNPK, G3BP1, NOL12, XRCC6, U2AF2, NIPBL, NONO, TIA1, RPS3, AUH, NOLC1, GEMIN5, ZC3H8, HNRNPA1, TIAL1, FASTKD4, TNRC6A, NCBP2, FMR1, DDX24, YWHAG, UPF1, TAF15, BCLAF1, RO60, DDX55, QKI, MATR3, SRSF1, DDX6, IGF2BP1, SERBP1, RBM15, NIP7, EIF3D, EWSR1, SRSF9, TRA2A, HNRNPC, FKBP4, BUD13, UTP18, FUBP3, IGF2BP2, EFTUD2, PHF6, ABCF1, RBM27, POLR2G, FAM120A, GPKOW, METAP2, CPSF6, SDAD1, SSB, TARDBP, SF3A3, DDX42, U2AF1, DKC1, PPIG, LIN28B, UCHL5, AARS1, AATF, NSUN2, WRN, STAU2, GNL3, AKAP1, ZNF800, PPIL4, SMNDC1, XRN2, LARP7, SFPQ, SAFB, CDC40, NKRF, PRPF8, WDR43, DDX3X, FTO, CSTF2T, PUM2, SUGP2, PABPN1, RBM22, EIF3G, DHX30, RBFOX2, ZRANB2, EIF4G2, DROSHA, LSM11, PABPC4, KHSRP, ILF3, ZNF622, GRWD1, SLTM, PTBP1, PUS1, IGF2BP3, RPS5, AKAP8L, SF3B4, KHDRBS1, FASTKD2, XPO5, DDX52, MTPAP, FXR2, FXR1, RPS11, LARP4, DDX21, SND1, FUS, GTF2F1, EXOSC5, YBX3, PUM1, SUB1, APOBEC3C, AGGF1, AQR, HLTF, SLBP

Column: 41467_2019_9292_MOESM6_ESM.xlsx-Figure_2c-HepG2_Library_Depth
Caption: range (IQR). The discrete points are the outliers. (Source data are provided as a **Source Data**)  Source Data
Genes (39): PPIG, SUGP2, NONO, HNRNPK, HNRNPC, BCLAF1, RBM15, UCHL5, CSTF2T, TIA1, GRWD1, AQR, TARDBP, SAFB2, XPO5, BUD13, LARP4, SUB1, HNRNPL, YBX3, ZNF622, EWSR1, FUS, EXOSC5, PRPF4, SLTM, HNRNPM, ILF3, U2AF2, PTBP1, PRPF8, CSTF2, KHSRP, MATR3, HLTF, NKRF, RBFOX2, AKAP1, UPF1

Column: 41467_2019_9292_MOESM6_ESM.xlsx-Figure_4e-Genes
Caption: range (IQR). The discrete points are the outliers. (Source data are provided as a **Source Data**)  Source Data
Genes (5): PDE4DIP, LARS1, IL17RB, OTUB1, MAP2K3

Column: 41467_2019_9292_MOESM5_ESM.xlsx-Supplementary_Data_2a-Supplementary_Data_2a_ASB_events_identified_in_HepG2_cells
Caption: eCLIP data, a total of 3706 and 3783 ASB events were identified in the HepG**2**  Supplementary Data 2
Genes (94): AKAP1, CSTF2, HNRNPU, BCLAF1, GTF2F1, SRSF5, NKRF, SFPQ, SRSF9, CSTF2T, RBM15, DGCR8, DDX55, RPS3, IGF2BP1, SF3A3, STAU2, HLTF, HNRNPA1, LARP7, SDAD1, QKI, PABPN1, EFTUD2, RBM5, SSB, UTP18, XPO5, AQR, LARP4, DDX3X, TAF15, EIF3D, LIN28B, NIP7, ILF3, IGF2BP3, BUD13, WDR43, GRSF1, DDX6, EXOSC5, SRSF7, PTBP1, TRA2A, FAM120A, DKC1, SUB1, TIA1, PRPF4, SMNDC1, FUBP3, LSM11, U2AF2, DDX59, AGGF1, FASTKD2, POLR2G, HNRNPUL1, U2AF1, PRPF8, NOL12, SND1, UPF1, SF3B4, SAFB, PPIG, RBFOX2, HNRNPL, NCBP2, DHX30, HNRNPC, CDC40, GRWD1, FTO, HNRNPM, SRSF1, YBX3, BCCIP, SLTM, SUPV3L1, NOLC1, DDX52, G3BP1, HNRNPK, KHSRP, SUGP2, RBM22, FUS, UCHL5, TIAL1, ZNF800, FKBP4, PCBP1

Column: 41467_2019_9292_MOESM5_ESM.xlsx-Supplementary_Data_2b-Supplementary_Data_2b_ASB_events_identified_in_K562_cells
Caption: eCLIP data, a total of 3706 and 3783 ASB events were identified in the HepG**2**  Supplementary Data 2
Genes (115): TNRC6A, WRN, FASTKD4, GTF2F1, U2AF2, KHDRBS1, NONO, GEMIN5, IGF2BP2, GPKOW, SSB, QKI, NOLC1, UTP18, ABCF1, RBM27, DDX6, DDX55, YBX3, SLTM, PUM1, YWHAG, PPIL4, FTO, TARDBP, EWSR1, RO60, METAP2, FXR1, DGCR8, CSTF2T, GRWD1, MTPAP, BUD13, UPF1, EIF3G, LIN28B, PUS1, HNRNPM, UCHL5, HNRNPU, KHSRP, PUM2, NIPBL, DDX42, DDX52, RBM22, SDAD1, CPSF6, AQR, FMR1, FXR2, SRSF7, PTBP1, APOBEC3C, AUH, ZRANB2, GNL3, DROSHA, FAM120A, SLBP, HNRNPA1, TRA2A, RPS5, RBM15, XRN2, ZNF622, DDX24, EIF4G2, SND1, DDX21, PABPC4, RBFOX2, HLTF, HNRNPL, FUS, FASTKD2, DDX3X, NSUN2, AKAP1, PCBP1, XRCC6, LSM11, HNRNPUL1, PRPF8, HNRNPK, RPS11, MATR3, AKAP8L, SMNDC1, CPEB4, PHF6, SAFB2, NCBP2, SAFB, TAF15, HNRNPC, DDX51, DHX30, TIA1, ZC3H8, ZNF800, SF3B4, EFTUD2, U2AF1, LARP7, AARS1, AGGF1, ILF3, EXOSC5, RPS3, SRSF1, AATF, IGF2BP1, SERBP1
